Gene lists read by software from the paper's tables and supplementary files (Rummagene). Names were converted to human gene symbols, whatever the organism studied; row order is not kept.

Genes (8): F7 F3 F2 F10 ATP5PF F9 F5 F8
Column: mmc1.docx-2-Code
Caption: Supplementary material

Genes (6): C6orf47 CLIC1 PRB3 BAG6 GPANK1 MSH5
Column: mmc1.docx-3-Code
Caption: Supplementary material

Paper: PMC9922439
